Paper: PMC10776601 (part 42 of 47)
Source: Rummagene, which extracts columns of genes from supplementary tables. Genes are given as human symbols even where the study used another organism, and not in the table's order.

Column: 41598_2024_51427_MOESM2_ESM.xlsx-16_shMfn1_TMZ_Jensen_Enrichr-Unnamed_407
Caption: DMSO and shMfn1 TMZ cells, respectively, detected in three replicates per condition (Supplementary Dataset **S1**)  Supplementary Dataset S1
Genes (15): ATP6V0D1, BTD, CNN3, CST3, GNAI2, LMNB1, MIF, PDIA6, PFN1, PROCR, PTGDS, RBM8A, SH3BGRL, SKP1, SNRPD3

Column: 41598_2024_51427_MOESM2_ESM.xlsx-16_shMfn1_TMZ_Jensen_Enrichr-Unnamed_408
Caption: DMSO and shMfn1 TMZ cells, respectively, detected in three replicates per condition (Supplementary Dataset **S1**)  Supplementary Dataset S1
Genes (15): ACTN4, ARSA, ATP5MF, CNN2, CST3, CUTA, HGS, HMCN1, KARS1, LIMA1, LMNA, PFN1, PSMD14, RBM3, RPS11

Column: 41598_2024_51427_MOESM2_ESM.xlsx-16_shMfn1_TMZ_Jensen_Enrichr-Unnamed_409
Caption: DMSO and shMfn1 TMZ cells, respectively, detected in three replicates per condition (Supplementary Dataset **S1**)  Supplementary Dataset S1
Genes (15): ACTN1, ATP6V1E1, B2M, CASP8, CCT8, CDC37, CUTA, DNAJB11, EEF1A1, IGSF8, LIMA1, LMNA, PSMD13, SDCBP, SRRM1

Column: 41598_2024_51427_MOESM2_ESM.xlsx-16_shMfn1_TMZ_Jensen_Enrichr-Unnamed_410
Caption: DMSO and shMfn1 TMZ cells, respectively, detected in three replicates per condition (Supplementary Dataset **S1**)  Supplementary Dataset S1
Genes (16): BTD, CASP3, CCT8, DCPS, DDX1, EOGT, FBXO2, HGS, IGSF8, LMNA, MAN2A1, PTGDS, RPS10, SPTBN4, SYNPO, TAGLN2

Column: 41598_2024_51427_MOESM2_ESM.xlsx-16_shMfn1_TMZ_Jensen_Enrichr-Unnamed_411
Caption: DMSO and shMfn1 TMZ cells, respectively, detected in three replicates per condition (Supplementary Dataset **S1**)  Supplementary Dataset S1
Genes (15): BROX, CA6, CCT5, CCT7, CCT8, CMPK1, COPB1, GPD1, KARS1, RPS11, SDC4, SIL1, SPTBN4, UAP1L1, VDAC1

Column: 41598_2024_51427_MOESM2_ESM.xlsx-16_shMfn1_TMZ_Jensen_Enrichr-Unnamed_412
Caption: DMSO and shMfn1 TMZ cells, respectively, detected in three replicates per condition (Supplementary Dataset **S1**)  Supplementary Dataset S1
Genes (15): AP1B1, ATP6V1H, B2M, CCT4, CCT7, CDC37, DCPS, EEF1A2, FBLN1, LAP3, PLAA, RPS13, SDC4, TWF2, YWHAH

Column: 41598_2024_51427_MOESM2_ESM.xlsx-16_shMfn1_TMZ_Jensen_Enrichr-Unnamed_413
Caption: DMSO and shMfn1 TMZ cells, respectively, detected in three replicates per condition (Supplementary Dataset **S1**)  Supplementary Dataset S1
Genes (15): CBR3, CCT5, DCPS, DNAJB11, EIF2A, GLRX3, MYH10, NDRG1, PPIB, RPS10, TAGLN2, TALDO1, TLN2, TWF2, TXN

Column: 41598_2024_51427_MOESM2_ESM.xlsx-16_shMfn1_TMZ_Jensen_Enrichr-Unnamed_414
Caption: DMSO and shMfn1 TMZ cells, respectively, detected in three replicates per condition (Supplementary Dataset **S1**)  Supplementary Dataset S1
Genes (16): ATP5PO, CCT4, CCT5, DCXR, KRT7, PPID, RTN4, SIL1, SKP1, TMPO, TSNAX, TTLL12, TXN, UBE2V2, VDAC1, YARS1

Column: 41598_2024_51427_MOESM2_ESM.xlsx-16_shMfn1_TMZ_Jensen_Enrichr-Unnamed_415
Caption: DMSO and shMfn1 TMZ cells, respectively, detected in three replicates per condition (Supplementary Dataset **S1**)  Supplementary Dataset S1
Genes (15): ARSA, ATP5PO, ATP6AP2, ATP6V1A, CBR3, CCT4, CNN3, DYNC1H1, EIF2A, FDPS, LAP3, MIF, RPS13, SNX3, TLN1

Column: 41598_2024_51427_MOESM2_ESM.xlsx-16_shMfn1_TMZ_Jensen_Enrichr-Unnamed_416
Caption: DMSO and shMfn1 TMZ cells, respectively, detected in three replicates per condition (Supplementary Dataset **S1**)  Supplementary Dataset S1
Genes (16): ABHD14B, ACTN1, ACTN4, CBR3, CNN2, DDX6, EIF2A, EZR, HSPA4, NPM1, PPIH, SKP1, SNX2, SNX3, TLN2, TSNAX

Column: 41598_2024_51427_MOESM2_ESM.xlsx-16_shMfn1_TMZ_Jensen_Enrichr-Unnamed_417
Caption: DMSO and shMfn1 TMZ cells, respectively, detected in three replicates per condition (Supplementary Dataset **S1**)  Supplementary Dataset S1
Genes (16): ARSA, BTD, DYNC1H1, FBXO2, MSN, NQO2, PCBP1, PFN1, RPS3A, RTN3, SDCBP, SKP1, SNX2, TSNAX, TTLL12, UBE2V1

Column: 41598_2024_51427_MOESM2_ESM.xlsx-16_shMfn1_TMZ_Jensen_Enrichr-Unnamed_418
Caption: DMSO and shMfn1 TMZ cells, respectively, detected in three replicates per condition (Supplementary Dataset **S1**)  Supplementary Dataset S1
Genes (16): ACTN1, ARSA, BROX, CKAP5, DPP7, DYNC1H1, GGH, IDI1, NQO2, PCBP1, PCBP2, PPA1, PPIB, SDC4, SORT1, TLN1

Column: 41598_2024_51427_MOESM2_ESM.xlsx-16_shMfn1_TMZ_Jensen_Enrichr-Unnamed_419
Caption: DMSO and shMfn1 TMZ cells, respectively, detected in three replicates per condition (Supplementary Dataset **S1**)  Supplementary Dataset S1
Genes (16): ACTN1, CALD1, CDC37, DHX9, EIF2S2, EPN2, EZR, FBXO2, NEU1, NQO2, PCBP2, PTGES3, SORT1, TALDO1, VCL, VCP

Column: 41598_2024_51427_MOESM2_ESM.xlsx-16_shMfn1_TMZ_Jensen_Enrichr-Unnamed_420
Caption: DMSO and shMfn1 TMZ cells, respectively, detected in three replicates per condition (Supplementary Dataset **S1**)  Supplementary Dataset S1
Genes (16): AP2B1, APOD, ATP6V1A, BROX, DDX5, DNM2, EIF2S1, FBXO2, KRT7, MAN2A1, NEU1, PFN1, PTGES3, SORT1, TAGLN2, TWF1

Column: 41598_2024_51427_MOESM2_ESM.xlsx-16_shMfn1_TMZ_Jensen_Enrichr-Unnamed_421
Caption: DMSO and shMfn1 TMZ cells, respectively, detected in three replicates per condition (Supplementary Dataset **S1**)  Supplementary Dataset S1
Genes (15): APOD, ASL, BROX, CAPRIN1, COPA, DDX6, MIF, PTGES3, RCN1, SDC4, SORBS1, TALDO1, TXN, UAP1L1, VDAC1

Column: 41598_2024_51427_MOESM2_ESM.xlsx-16_shMfn1_TMZ_Jensen_Enrichr-Unnamed_422
Caption: DMSO and shMfn1 TMZ cells, respectively, detected in three replicates per condition (Supplementary Dataset **S1**)  Supplementary Dataset S1
Genes (15): ACTN4, APOE, ASL, ATP5PO, ATP6V1H, COPB2, DHX9, GNAS, KCTD12, KRT7, PPP1CA, RBM8A, SFPQ, SORBS1, TALDO1

Column: 41598_2024_51427_MOESM2_ESM.xlsx-16_shMfn1_TMZ_Jensen_Enrichr-Unnamed_423
Caption: DMSO and shMfn1 TMZ cells, respectively, detected in three replicates per condition (Supplementary Dataset **S1**)  Supplementary Dataset S1
Genes (16): APOE, ATP6V1D, BTD, CD81, DCT, GSPT1, HNRNPA2B1, KRT7, LAP3, MAP4, MIF, PPP1CA, PSMD14, TWF2, UBA1, VCP

Column: 41598_2024_51427_MOESM2_ESM.xlsx-16_shMfn1_TMZ_Jensen_Enrichr-Unnamed_424
Caption: DMSO and shMfn1 TMZ cells, respectively, detected in three replicates per condition (Supplementary Dataset **S1**)  Supplementary Dataset S1
Genes (16): ACTN4, ARSB, CD81, DDX5, EEF1D, MAN2B1, MAP4, MIF, MPI, MYH10, PPA1, PSMD13, SNX3, TCEA1, TLN1, TWF1

Column: 41598_2024_51427_MOESM2_ESM.xlsx-16_shMfn1_TMZ_Jensen_Enrichr-Unnamed_425
Caption: DMSO and shMfn1 TMZ cells, respectively, detected in three replicates per condition (Supplementary Dataset **S1**)  Supplementary Dataset S1
Genes (16): ACTN4, ARSB, ATP6V1C1, BLMH, CDC37, DDX1, EZR, HDGF, HSPA9, MPI, OTUB1, PCBP1, PEBP1, PSMD12, SRRM1, TXN

Column: 41598_2024_51427_MOESM2_ESM.xlsx-16_shMfn1_TMZ_Jensen_Enrichr-Unnamed_426
Caption: DMSO and shMfn1 TMZ cells, respectively, detected in three replicates per condition (Supplementary Dataset **S1**)  Supplementary Dataset S1
Genes (16): ATP5PO, ATP6V0D1, ATP6V1C1, BTD, CD109, COPA, COPB1, DYNLRB1, EFTUD2, FDPS, LAMA5, MPI, NIF3L1, PCBP2, PEBP1, SPTBN1

Column: 41598_2024_51427_MOESM2_ESM.xlsx-16_shMfn1_TMZ_Jensen_Enrichr-Unnamed_427
Caption: DMSO and shMfn1 TMZ cells, respectively, detected in three replicates per condition (Supplementary Dataset **S1**)  Supplementary Dataset S1
Genes (15): ASL, BTD, CTSA, EFTUD2, GALK1, GSPT1, HSPA4, KARS1, PDXK, PFN1, PLAU, PSMD11, RTN4, SPTBN1, TAGLN2

Column: 41598_2024_51427_MOESM2_ESM.xlsx-16_shMfn1_TMZ_Jensen_Enrichr-Unnamed_428
Caption: DMSO and shMfn1 TMZ cells, respectively, detected in three replicates per condition (Supplementary Dataset **S1**)  Supplementary Dataset S1
Genes (16): CBX3, CNN2, CTSA, CUTA, DCTN3, KARS1, KHSRP, KIF5B, MAP4, PLAU, PPA1, RBM8A, SNX3, VAT1, VDAC1, YWHAE

Column: 41598_2024_51427_MOESM2_ESM.xlsx-16_shMfn1_TMZ_Jensen_Enrichr-Unnamed_429
Caption: DMSO and shMfn1 TMZ cells, respectively, detected in three replicates per condition (Supplementary Dataset **S1**)  Supplementary Dataset S1
Genes (15): ARHGDIA, CDC37, IGSF8, KCTD12, KIF5B, NONO, PAICS, PCBP1, PPA1, PSMD14, SDCBP, SLC3A2, SNX5, VAT1, YWHAB

Column: 41598_2024_51427_MOESM2_ESM.xlsx-16_shMfn1_TMZ_Jensen_Enrichr-Unnamed_430
Caption: DMSO and shMfn1 TMZ cells, respectively, detected in three replicates per condition (Supplementary Dataset **S1**)  Supplementary Dataset S1
Genes (16): ARHGDIA, ARHGDIB, ATP6V1C1, CD109, CDC37, DPP7, HADH, IDH2, LAP3, PAICS, PCBP2, PSMD13, RPS26, SPTBN4, STRN3, YBX1

Column: 41598_2024_51427_MOESM2_ESM.xlsx-16_shMfn1_TMZ_Jensen_Enrichr-Unnamed_431
Caption: DMSO and shMfn1 TMZ cells, respectively, detected in three replicates per condition (Supplementary Dataset **S1**)  Supplementary Dataset S1
Genes (15): ARHGDIB, ASL, CAPN2, CBX1, CCT6A, DDX1, ELAVL1, HSPD1, MAN2A1, PDIA3, RPS26, SDC4, SPTBN1, TAGLN2, TLN1

Column: 41598_2024_51427_MOESM2_ESM.xlsx-16_shMfn1_TMZ_Jensen_Enrichr-Unnamed_432
Caption: DMSO and shMfn1 TMZ cells, respectively, detected in three replicates per condition (Supplementary Dataset **S1**)  Supplementary Dataset S1
Genes (15): ATP6V1D, CAPN2, CCT6A, COPB1, CTSA, DNPEP, EZR, HADH, LASP1, MAP4, RPS25, TBCA, TMOD3, TWF2, VDAC1

Column: 41598_2024_51427_MOESM2_ESM.xlsx-16_shMfn1_TMZ_Jensen_Enrichr-Unnamed_433
Caption: DMSO and shMfn1 TMZ cells, respectively, detected in three replicates per condition (Supplementary Dataset **S1**)  Supplementary Dataset S1
Genes (16): APLP2, ATP6V0D1, CAND1, CASP8, EIF2S2, FIS1, HADH, KCTD12, LAP3, MYH10, RPS25, SDCBP, SH3GL1, SNX5, TF, TXN

Column: 41598_2024_51427_MOESM2_ESM.xlsx-16_shMfn1_TMZ_Jensen_Enrichr-Unnamed_434
Caption: DMSO and shMfn1 TMZ cells, respectively, detected in three replicates per condition (Supplementary Dataset **S1**)  Supplementary Dataset S1
Genes (16): ATP5PO, ATP6V1C1, ATP6V1H, HSPA9, IGF2R, LAP3, LRRFIP1, MAT2A, PCOLCE, PDIA3, PFN1, RPS28, SH3GL1, TF, TLN2, XRCC5

Column: 41598_2024_51427_MOESM2_ESM.xlsx-16_shMfn1_TMZ_Jensen_Enrichr-Unnamed_435
Caption: DMSO and shMfn1 TMZ cells, respectively, detected in three replicates per condition (Supplementary Dataset **S1**)  Supplementary Dataset S1
Genes (16): ATP6V1D, CUTA, FDPS, H4C1, NSF, OXCT1, PDIA3, QDPR, RCC2, RPS28, SNX3, SPTBN1, TLN1, TRNT1, TTLL12, YWHAG

Column: 41598_2024_51427_MOESM2_ESM.xlsx-16_shMfn1_TMZ_Jensen_Enrichr-Unnamed_436
Caption: DMSO and shMfn1 TMZ cells, respectively, detected in three replicates per condition (Supplementary Dataset **S1**)  Supplementary Dataset S1
Genes (16): AKR1B10, CTSA, EZR, GLRX3, H4C1, HSPA4, IGSF8, LIF, MYH10, NAA25, NASP, NSF, SDHA, SYNGR1, TLN1, TMOD3

Column: 41598_2024_51427_MOESM2_ESM.xlsx-16_shMfn1_TMZ_Jensen_Enrichr-Unnamed_437
Caption: DMSO and shMfn1 TMZ cells, respectively, detected in three replicates per condition (Supplementary Dataset **S1**)  Supplementary Dataset S1
Genes (16): AKR1B10, ATP6AP1, ATP6V0D1, CBX3, EZR, FIS1, GNAS, GRB2, HARS2, HSPA8, MAPK1, PDIA6, SNX2, SPTBN4, TMOD3, TRNT1

Column: 41598_2024_51427_MOESM2_ESM.xlsx-16_shMfn1_TMZ_Jensen_Enrichr-Unnamed_438
Caption: DMSO and shMfn1 TMZ cells, respectively, detected in three replicates per condition (Supplementary Dataset **S1**)  Supplementary Dataset S1
Genes (15): ATP6AP2, BPNT1, CBX3, COX6B1, CYCS, GRB2, NONO, PAICS, PCBP1, PFN1, RPS20, SDC4, SDHA, TRNT1, XRCC5

Column: 41598_2024_51427_MOESM2_ESM.xlsx-16_shMfn1_TMZ_Jensen_Enrichr-Unnamed_439
Caption: DMSO and shMfn1 TMZ cells, respectively, detected in three replicates per condition (Supplementary Dataset **S1**)  Supplementary Dataset S1
Genes (16): ABHD14B, BUB3, CALR, CUTA, IDH2, MANF, NONO, PCBP2, PDIA4, PDIA6, RCC2, RPS20, SDC4, SDHA, TWF2, UBA1

Column: 41598_2024_51427_MOESM2_ESM.xlsx-16_shMfn1_TMZ_Jensen_Enrichr-Unnamed_440
Caption: DMSO and shMfn1 TMZ cells, respectively, detected in three replicates per condition (Supplementary Dataset **S1**)  Supplementary Dataset S1
Genes (15): AIMP1, ANP32B, CALR, CBX1, COX6B1, CTPS1, DHX9, IGSF8, LIF, MAN2B1, NEU1, PDIA6, PDLIM5, TUFM, TXN

Column: 41598_2024_51427_MOESM2_ESM.xlsx-16_shMfn1_TMZ_Jensen_Enrichr-Unnamed_441
Caption: DMSO and shMfn1 TMZ cells, respectively, detected in three replicates per condition (Supplementary Dataset **S1**)  Supplementary Dataset S1
Genes (16): ANP32B, APOD, ATP5PO, BLMH, COX6B1, ECM1, HARS2, HSPA2, MAPK3, PDIA4, PROCR, RPS26, RPS3A, SPTBN4, TBCA, TWF2

Column: 41598_2024_51427_MOESM2_ESM.xlsx-16_shMfn1_TMZ_Jensen_Enrichr-Unnamed_442
Caption: DMSO and shMfn1 TMZ cells, respectively, detected in three replicates per condition (Supplementary Dataset **S1**)  Supplementary Dataset S1
Genes (15): AIMP2, ASL, CKAP5, CLIC4, ECM1, EIF2S2, HGS, PAICS, PDIA4, SAE1, SDC4, SGTA, SNX3, TUFM, TWF1

Column: 41598_2024_51427_MOESM2_ESM.xlsx-16_shMfn1_TMZ_Jensen_Enrichr-Unnamed_443
Caption: DMSO and shMfn1 TMZ cells, respectively, detected in three replicates per condition (Supplementary Dataset **S1**)  Supplementary Dataset S1
Genes (16): APOE, CLIC4, COPE, CTSZ, DNAJB11, DNM2, EIF2S1, IGF2R, LAMB1, MANF, PROCR, RPS25, SNX2, TUFM, TWF2, TXN

Column: 41598_2024_51427_MOESM2_ESM.xlsx-16_shMfn1_TMZ_Jensen_Enrichr-Unnamed_444
Caption: DMSO and shMfn1 TMZ cells, respectively, detected in three replicates per condition (Supplementary Dataset **S1**)  Supplementary Dataset S1
Genes (16): AIMP1, ATP5PO, CTSZ, EOGT, GALK1, GDI2, HGS, IGF2R, MAP4, PCBP1, PROCR, QDPR, RPS28, SFPQ, SOD1, TXN

Column: 41598_2024_51427_MOESM2_ESM.xlsx-16_shMfn1_TMZ_Jensen_Enrichr-Unnamed_445
Caption: DMSO and shMfn1 TMZ cells, respectively, detected in three replicates per condition (Supplementary Dataset **S1**)  Supplementary Dataset S1
Genes (15): ARSB, ATP5PO, CMPK1, DNAJB11, EEF1D, GDI2, GSPT1, HGS, LGALS3BP, NAP1L4, NASP, OLA1, PCBP2, RPL27A, RPS26

Column: 41598_2024_51427_MOESM2_ESM.xlsx-16_shMfn1_TMZ_Jensen_Enrichr-Unnamed_446
Caption: DMSO and shMfn1 TMZ cells, respectively, detected in three replicates per condition (Supplementary Dataset **S1**)  Supplementary Dataset S1
Genes (14): AIMP2, AKR1B1, COL5A1, DNAJB11, EOGT, FUBP1, GLB1, MYH9, NEU1, OLA1, PLAA, PRKCSH, SNX3, SNX5

Column: 41598_2024_51427_MOESM2_ESM.xlsx-16_shMfn1_TMZ_Jensen_Enrichr-Unnamed_447
Caption: DMSO and shMfn1 TMZ cells, respectively, detected in three replicates per condition (Supplementary Dataset **S1**)  Supplementary Dataset S1
Genes (16): AKR1B1, APOD, ATP6V1C1, CALU, EOGT, GALM, GNAS, GNB2, LAMC1, PEPD, PLAA, PPIB, RPS25, SNX1, SNX2, THOP1

Column: 41598_2024_51427_MOESM2_ESM.xlsx-16_shMfn1_TMZ_Jensen_Enrichr-Unnamed_448
Caption: DMSO and shMfn1 TMZ cells, respectively, detected in three replicates per condition (Supplementary Dataset **S1**)  Supplementary Dataset S1
Genes (16): ACTR1A, ASL, CAPRIN1, CYCS, GRB2, PCBP1, PEPD, PLAA, PLEC, PPIB, PPID, RPS28, SNX2, SPTBN1, SUGT1, YBX1

Column: 41598_2024_51427_MOESM2_ESM.xlsx-16_shMfn1_TMZ_Jensen_Enrichr-Unnamed_449
Caption: DMSO and shMfn1 TMZ cells, respectively, detected in three replicates per condition (Supplementary Dataset **S1**)  Supplementary Dataset S1
Genes (16): ACTR1A, APOE, ATP6V1A, ELAVL1, GNB1, HINT1, PCBP1, PCBP2, PPIB, PPID, RPL27A, RPS20, SCLY, SNX6, UBA1, USP14

Column: 41598_2024_51427_MOESM2_ESM.xlsx-16_shMfn1_TMZ_Jensen_Enrichr-Unnamed_450
Caption: DMSO and shMfn1 TMZ cells, respectively, detected in three replicates per condition (Supplementary Dataset **S1**)  Supplementary Dataset S1
Genes (16): ATP6V1A, CTSA, DDX6, FUBP1, HINT1, LMNB1, MAN2B1, MAP4, NEU1, PCBP2, PDXK, PPID, RPS21, SSBP1, UBE2N, UCHL1

Column: 41598_2024_51427_MOESM2_ESM.xlsx-16_shMfn1_TMZ_Jensen_Enrichr-Unnamed_451
Caption: DMSO and shMfn1 TMZ cells, respectively, detected in three replicates per condition (Supplementary Dataset **S1**)  Supplementary Dataset S1
Genes (15): ACTR1B, APOD, ARSB, ASL, ATP6V1A, BLMH, CALU, DCTN2, DDX6, GNAS, RBM3, RPS23, RTN3, UCHL1, VAT1

Column: 41598_2024_51427_MOESM2_ESM.xlsx-16_shMfn1_TMZ_Jensen_Enrichr-Unnamed_452
Caption: DMSO and shMfn1 TMZ cells, respectively, detected in three replicates per condition (Supplementary Dataset **S1**)  Supplementary Dataset S1
Genes (15): ACTR1B, ASL, ATP6V1C1, CASP8, CYCS, DDX6, ECM1, GRB2, HYAL1, IDI1, LAMA4, MAP4, PAICS, RTN3, SAE1

Column: 41598_2024_51427_MOESM2_ESM.xlsx-16_shMfn1_TMZ_Jensen_Enrichr-Unnamed_453
Caption: DMSO and shMfn1 TMZ cells, respectively, detected in three replicates per condition (Supplementary Dataset **S1**)  Supplementary Dataset S1
Genes (15): AIMP1, APOE, CASP3, COPE, DAZAP1, DYNLRB1, HYAL1, IDI1, MVP, RPS20, RTN3, SDF4, SNX5, SPTBN1, VCP

Column: 41598_2024_51427_MOESM2_ESM.xlsx-16_shMfn1_TMZ_Jensen_Enrichr-Unnamed_454
Caption: DMSO and shMfn1 TMZ cells, respectively, detected in three replicates per condition (Supplementary Dataset **S1**)  Supplementary Dataset S1
Genes (15): ATP6V1C1, CA6, CLIC4, COPB2, CTSA, DCTN3, DDX5, IDI1, MAP4, PHGDH, PICALM, RPS21, RPS26, SAE1, SDF4

Column: 41598_2024_51427_MOESM2_ESM.xlsx-16_shMfn1_TMZ_Jensen_Enrichr-Unnamed_455
Caption: DMSO and shMfn1 TMZ cells, respectively, detected in three replicates per condition (Supplementary Dataset **S1**)  Supplementary Dataset S1
Genes (15): ARSB, CCT6A, COPB2, COPE, CRMP1, GALK1, HIBADH, PHGDH, PSMD12, QSOX1, RPS23, SPTBN1, VAT1, VCP, YWHAG

Column: 41598_2024_51427_MOESM2_ESM.xlsx-16_shMfn1_TMZ_Jensen_Enrichr-Unnamed_456
Caption: DMSO and shMfn1 TMZ cells, respectively, detected in three replicates per condition (Supplementary Dataset **S1**)  Supplementary Dataset S1
Genes (15): ATP6V1C1, COPA, ECM1, LGALS3BP, LIF, OLA1, PSMD12, QSOX1, RAC1, RPS25, SLC3A2, SNX6, VCP, YWHAE, YWHAH

Column: 41598_2024_51427_MOESM2_ESM.xlsx-16_shMfn1_TMZ_Jensen_Enrichr-Unnamed_457
Caption: DMSO and shMfn1 TMZ cells, respectively, detected in three replicates per condition (Supplementary Dataset **S1**)  Supplementary Dataset S1
Genes (15): AKR1B1, COPA, CTSA, DAZAP1, GLRX3, PAICS, PRKCSH, PSMD12, RAC1, RBM8A, SPTAN1, SPTBN1, STRN3, TF, YWHAB

Column: 41598_2024_51427_MOESM2_ESM.xlsx-16_shMfn1_TMZ_Jensen_Enrichr-Unnamed_458
Caption: DMSO and shMfn1 TMZ cells, respectively, detected in three replicates per condition (Supplementary Dataset **S1**)  Supplementary Dataset S1
Genes (14): ATP6AP1, CLIC4, COPA, CTSA, CTSD, DNPEP, FIS1, HMGB2, IDE, LAMC1, MANF, PSMD14, RPS28, SPTAN1

Column: 41598_2024_51427_MOESM2_ESM.xlsx-16_shMfn1_TMZ_Jensen_Enrichr-Unnamed_459
Caption: DMSO and shMfn1 TMZ cells, respectively, detected in three replicates per condition (Supplementary Dataset **S1**)  Supplementary Dataset S1
Genes (14): AIMP1, CLIC1, CTSD, DCXR, H4C1, HIBADH, LAMC1, MAT2A, PRPF19, PSMD13, PSMD14, VAT1, XRCC5, YBX1

Column: 41598_2024_51427_MOESM2_ESM.xlsx-16_shMfn1_TMZ_Jensen_Enrichr-Unnamed_460
Caption: DMSO and shMfn1 TMZ cells, respectively, detected in three replicates per condition (Supplementary Dataset **S1**)  Supplementary Dataset S1
Genes (14): AKR1B10, AP2A2, ATP6AP2, CLIC1, CTSB, DDX1, ELAVL1, LIF, NAA25, OLA1, PSMD13, RCC2, RPS26, YBX1

Column: 41598_2024_51427_MOESM2_ESM.xlsx-16_shMfn1_TMZ_Jensen_Enrichr-Unnamed_461
Caption: DMSO and shMfn1 TMZ cells, respectively, detected in three replicates per condition (Supplementary Dataset **S1**)  Supplementary Dataset S1
Genes (14): ABHD14B, AKR1B1, CALU, CAP1, CCT6A, COPB1, CTSB, DDX1, ELAVL1, LIF, LMNB1, PAICS, PDLIM5, PPP3CA

Column: 41598_2024_51427_MOESM2_ESM.xlsx-16_shMfn1_TMZ_Jensen_Enrichr-Unnamed_462
Caption: DMSO and shMfn1 TMZ cells, respectively, detected in three replicates per condition (Supplementary Dataset **S1**)  Supplementary Dataset S1
Genes (14): CAP1, CCT3, COPB1, CTPS1, FBLN1, GRB2, HARS2, IDE, MANF, RBM3, RPS25, RPS4X, RRM2, SYNCRIP

Column: 41598_2024_51427_MOESM2_ESM.xlsx-16_shMfn1_TMZ_Jensen_Enrichr-Unnamed_463
Caption: DMSO and shMfn1 TMZ cells, respectively, detected in three replicates per condition (Supplementary Dataset **S1**)  Supplementary Dataset S1
Genes (13): AIMP1, CASP8, CCT2, CCT3, FBLN1, HINT1, LAMB2, NDRG1, PAICS, PRPF19, RPS20, RPS3A, TF

Column: 41598_2024_51427_MOESM2_ESM.xlsx-16_shMfn1_TMZ_Jensen_Enrichr-Unnamed_464
Caption: DMSO and shMfn1 TMZ cells, respectively, detected in three replicates per condition (Supplementary Dataset **S1**)  Supplementary Dataset S1
Genes (14): AP2A2, CALR, CASP3, CBR1, CCT2, CKAP5, LAMB1, LPP, MANF, NDRG1, RPS26, RPS28, RTN4, UCHL1

Column: 41598_2024_51427_MOESM2_ESM.xlsx-16_shMfn1_TMZ_Jensen_Enrichr-Unnamed_465
Caption: DMSO and shMfn1 TMZ cells, respectively, detected in three replicates per condition (Supplementary Dataset **S1**)  Supplementary Dataset S1
Genes (15): AIMP1, ATP6AP1, CA6, CBR1, CCT6A, CNN3, CORO7, DBNL, EPN2, H4C1, LPP, PPP3CA, RTN4, SSRP1, XPO1

Column: 41598_2024_51427_MOESM2_ESM.xlsx-16_shMfn1_TMZ_Jensen_Enrichr-Unnamed_466
Caption: DMSO and shMfn1 TMZ cells, respectively, detected in three replicates per condition (Supplementary Dataset **S1**)  Supplementary Dataset S1
Genes (15): AKR1B10, ANP32B, C1QBP, CNN2, DBNL, DNM2, FBLN5, GAA, GUSB, RPS25, RPS26, RPS3A, RTN4, SOD1, SYNCRIP

Column: 41598_2024_51427_MOESM2_ESM.xlsx-16_shMfn1_TMZ_Jensen_Enrichr-Unnamed_467
Caption: DMSO and shMfn1 TMZ cells, respectively, detected in three replicates per condition (Supplementary Dataset **S1**)  Supplementary Dataset S1
Genes (15): AIMP2, AKR1A1, CKAP5, CNN3, ECM1, FBLN5, GAA, GALNS, GRB2, HINT1, RCN1, SDCBP, SDF4, TF, YWHAG

Column: 41598_2024_51427_MOESM2_ESM.xlsx-16_shMfn1_TMZ_Jensen_Enrichr-Unnamed_468
Caption: DMSO and shMfn1 TMZ cells, respectively, detected in three replicates per condition (Supplementary Dataset **S1**)  Supplementary Dataset S1
Genes (15): AKR1A1, CACYBP, CLIC4, CNN2, CNN3, DNM1, DPP7, PHGDH, RPS20, RPS25, RPS28, SFPQ, UCHL1, XPNPEP1, YWHAH

Column: 41598_2024_51427_MOESM2_ESM.xlsx-16_shMfn1_TMZ_Jensen_Enrichr-Unnamed_469
Caption: DMSO and shMfn1 TMZ cells, respectively, detected in three replicates per condition (Supplementary Dataset **S1**)  Supplementary Dataset S1
Genes (15): CACYBP, CALD1, CALR, CNN2, CTSZ, DCT, EPN2, GLB1, GLRX3, H4C1, QSOX1, RPS28, SDCBP, UCHL3, XPO1

Column: 41598_2024_51427_MOESM2_ESM.xlsx-16_shMfn1_TMZ_Jensen_Enrichr-Unnamed_470
Caption: DMSO and shMfn1 TMZ cells, respectively, detected in three replicates per condition (Supplementary Dataset **S1**)  Supplementary Dataset S1
Genes (15): AKR1B10, ANP32B, C1QBP, DCXR, DNM2, DPP7, EEF1D, GDI2, MAN2A1, NAA15, RAC1, RENBP, RPL27A, SDCBP, UCHL3

Column: 41598_2024_51427_MOESM2_ESM.xlsx-16_shMfn1_TMZ_Jensen_Enrichr-Unnamed_471
Caption: DMSO and shMfn1 TMZ cells, respectively, detected in three replicates per condition (Supplementary Dataset **S1**)  Supplementary Dataset S1
Genes (15): ATP6AP2, CALU, DPP7, ECM1, FUBP1, MAN2A1, MYH9, OLA1, RENBP, RHOA, SDF4, SFPQ, SPTAN1, SUGT1, UAP1L1

Column: 41598_2024_51427_MOESM2_ESM.xlsx-16_shMfn1_TMZ_Jensen_Enrichr-Unnamed_472
Caption: DMSO and shMfn1 TMZ cells, respectively, detected in three replicates per condition (Supplementary Dataset **S1**)  Supplementary Dataset S1
Genes (14): ABHD14B, AKR1B1, APRT, ATP6V1H, CALU, CLIC4, CTSB, EEF1D, GRB2, MAN2A1, OTUB1, PHGDH, RHOA, UAP1L1

Column: 41598_2024_51427_MOESM2_ESM.xlsx-16_shMfn1_TMZ_Jensen_Enrichr-Unnamed_473
Caption: DMSO and shMfn1 TMZ cells, respectively, detected in three replicates per condition (Supplementary Dataset **S1**)  Supplementary Dataset S1
Genes (14): AP2A1, APRT, ATP6V1B2, ATP6V1D, ATP6V1H, CAP1, CTSZ, GRB2, NME1, PLEC, QSOX1, RPS20, RPS3A, UAP1L1

Column: 41598_2024_51427_MOESM2_ESM.xlsx-16_shMfn1_TMZ_Jensen_Enrichr-Unnamed_474
Caption: DMSO and shMfn1 TMZ cells, respectively, detected in three replicates per condition (Supplementary Dataset **S1**)  Supplementary Dataset S1
Genes (13): ATP6V1H, CALR, CCT3, CKAP5, GDI2, LAMA5, MYH10, MYH9, NME1, PEPD, RAC1, RAP2B, RPS20

Column: 41598_2024_51427_MOESM2_ESM.xlsx-16_shMfn1_TMZ_Jensen_Enrichr-Unnamed_475
Caption: DMSO and shMfn1 TMZ cells, respectively, detected in three replicates per condition (Supplementary Dataset **S1**)  Supplementary Dataset S1
Genes (14): ANP32B, AP2A2, CCT2, CTTN, EPN2, HSPA9, LAMA5, MYH10, OLA1, PDXK, RAP2B, RPS21, SPTAN1, YARS1

Column: 41598_2024_51427_MOESM2_ESM.xlsx-16_shMfn1_TMZ_Jensen_Enrichr-Unnamed_476
Caption: DMSO and shMfn1 TMZ cells, respectively, detected in three replicates per condition (Supplementary Dataset **S1**)  Supplementary Dataset S1
Genes (14): ACTR1A, AKR1B1, CANX, CDV3, CTSB, CTTN, DCTN2, DNM2, ECM1, FDPS, HSPA9, RPS23, USP14, YARS1

Column: 41598_2024_51427_MOESM2_ESM.xlsx-16_shMfn1_TMZ_Jensen_Enrichr-Unnamed_477
Caption: DMSO and shMfn1 TMZ cells, respectively, detected in three replicates per condition (Supplementary Dataset **S1**)  Supplementary Dataset S1
Genes (14): ALDOC, CANX, CAP1, DBNL, DCTN2, DCTN3, ECM1, FDPS, HINT1, HSPA4, HSPA9, IDE, NRP2, RCN1

Column: 41598_2024_51427_MOESM2_ESM.xlsx-16_shMfn1_TMZ_Jensen_Enrichr-Unnamed_478
Caption: DMSO and shMfn1 TMZ cells, respectively, detected in three replicates per condition (Supplementary Dataset **S1**)  Supplementary Dataset S1
Genes (14): AKR1A1, ALDOC, CBX3, CCT3, CLIC4, DAZAP1, DCTN1, FDPS, HSPA4, PABPC1, PEPD, SFPQ, SLC3A2, UCHL1

Column: 41598_2024_51427_MOESM2_ESM.xlsx-16_shMfn1_TMZ_Jensen_Enrichr-Unnamed_479
Caption: DMSO and shMfn1 TMZ cells, respectively, detected in three replicates per condition (Supplementary Dataset **S1**)  Supplementary Dataset S1
Genes (14): ACTR1A, ACTR1B, CACYBP, CCT2, CLIC4, CTSZ, DCT, HSPA4, IDH2, MFGE8, MVP, NONO, PABPC1, STRN3

Column: 41598_2024_51427_MOESM2_ESM.xlsx-16_shMfn1_TMZ_Jensen_Enrichr-Unnamed_480
Caption: DMSO and shMfn1 TMZ cells, respectively, detected in three replicates per condition (Supplementary Dataset **S1**)  Supplementary Dataset S1
Genes (13): AMPD2, CBX1, CDV3, DCTN3, EEF1D, EEF1E1, GDI2, HIBADH, HINT1, HSPD1, HYAL1, IDH2, MFGE8

Column: 41598_2024_51427_MOESM2_ESM.xlsx-16_shMfn1_TMZ_Jensen_Enrichr-Unnamed_481
Caption: DMSO and shMfn1 TMZ cells, respectively, detected in three replicates per condition (Supplementary Dataset **S1**)  Supplementary Dataset S1
Genes (13): ALDOA, ATP6V1B2, CBX1, CTSZ, DBNL, DNPEP, EEF1E1, MAT2B, MSN, OLA1, SDF4, UCHL1, UCHL3

Column: 41598_2024_51427_MOESM2_ESM.xlsx-16_shMfn1_TMZ_Jensen_Enrichr-Unnamed_482
Caption: DMSO and shMfn1 TMZ cells, respectively, detected in three replicates per condition (Supplementary Dataset **S1**)  Supplementary Dataset S1
Genes (14): ACTR1B, AKR1A1, AKR1B1, ALDOA, ATP1A1, CAND1, CD44, GGH, MSN, OLA1, OTUB1, PHGDH, RENBP, TBCA

Column: 41598_2024_51427_MOESM2_ESM.xlsx-16_shMfn1_TMZ_Jensen_Enrichr-Unnamed_483
Caption: DMSO and shMfn1 TMZ cells, respectively, detected in three replicates per condition (Supplementary Dataset **S1**)  Supplementary Dataset S1
Genes (13): AKR1B1, CACYBP, CD44, EIF2S2, GGH, HYAL1, IDE, LAMA5, MAT2A, QSOX1, RAB7A, RHOA, THBS1

Column: 41598_2024_51427_MOESM2_ESM.xlsx-16_shMfn1_TMZ_Jensen_Enrichr-Unnamed_484
Caption: DMSO and shMfn1 TMZ cells, respectively, detected in three replicates per condition (Supplementary Dataset **S1**)  Supplementary Dataset S1
Genes (14): AMPD2, AP2A1, APRT, C1QBP, EIF2S1, EIF2S2, GMDS, IGF2R, NAPA, NCALD, PDXK, PEPD, RAB7A, RAC1

Column: 41598_2024_51427_MOESM2_ESM.xlsx-16_shMfn1_TMZ_Jensen_Enrichr-Unnamed_485
Caption: DMSO and shMfn1 TMZ cells, respectively, detected in three replicates per condition (Supplementary Dataset **S1**)  Supplementary Dataset S1
Genes (14): ACTR1A, DCTN3, EIF2S1, ENAH, IDE, IGF2R, NAPA, OXCT1, QDPR, SDF4, SPTAN1, STRN3, STX12, UCHL3

Column: 41598_2024_51427_MOESM2_ESM.xlsx-16_shMfn1_TMZ_Jensen_Enrichr-Unnamed_486
Caption: DMSO and shMfn1 TMZ cells, respectively, detected in three replicates per condition (Supplementary Dataset **S1**)  Supplementary Dataset S1
Genes (14): CANX, CSTB, CTSD, HINT1, HSPD1, IGF2R, NAA25, NASP, PHGDH, PRPF19, QDPR, RENBP, SLC3A2, STX12

Column: 41598_2024_51427_MOESM2_ESM.xlsx-16_shMfn1_TMZ_Jensen_Enrichr-Unnamed_487
Caption: DMSO and shMfn1 TMZ cells, respectively, detected in three replicates per condition (Supplementary Dataset **S1**)  Supplementary Dataset S1
Genes (14): AP2A2, CAPRIN1, CLIC1, COL5A1, CSTB, MAPK1, PCNA, PDLIM1, QDPR, QSOX1, RHOA, STRAP, STRN3, UCHL1

Column: 41598_2024_51427_MOESM2_ESM.xlsx-16_shMfn1_TMZ_Jensen_Enrichr-Unnamed_488
Caption: DMSO and shMfn1 TMZ cells, respectively, detected in three replicates per condition (Supplementary Dataset **S1**)  Supplementary Dataset S1
Genes (13): ACTR1B, AHCY, ALDOC, APRT, BPNT1, CAND1, CAPRIN1, CTSB, GNAS, HSPD1, PCNA, PPP3CA, RAC1

Column: 41598_2024_51427_MOESM2_ESM.xlsx-16_shMfn1_TMZ_Jensen_Enrichr-Unnamed_489
Caption: DMSO and shMfn1 TMZ cells, respectively, detected in three replicates per condition (Supplementary Dataset **S1**)  Supplementary Dataset S1
Genes (13): AHCY, BUB3, CAP1, CAPG, CYCS, DNPEP, ENAH, GNAS, HYAL1, MAT2A, PABPC1, SDF2, SYNCRIP
